Gene lists read by software from the paper's tables and supplementary files (Rummagene). Names were converted to human gene symbols, whatever the organism studied; row order is not kept.

Genes (6): CDKN2A GAPDH GPX4 IL6 SIRT1 SLC7A11
Column: RPS-20-853.nxml-Table_1-Gene

Paper: PMC12671526
